Paper: PMC9291694
Gene lists read by software from the paper's tables and supplementary files (Rummagene). Names were converted to human gene symbols, whatever the organism studied; row order is not kept.

Column: KISL_14_2100191.nxml--Gene
Caption: Rat primer sequences used for qRT-PCRGAPDHβ-actinTNF-αCXCL-1IL-6IL-1βIL-10IL-4IL-13IL-1RaNF-κB (p65)iNOSMCP-1IP-10IL-15RIPK1RIPK3BADBIDCaspase 3Caspase 9
Genes (13): BAD BID CCL2 CXCL10 GAPDH IL10 IL13 IL15 IL4 IL6 IL6R RIPK1 RIPK3
